Gene lists read by software from the paper's tables and supplementary files (Rummagene). Names were converted to human gene symbols, whatever the organism studied; row order is not kept.

Genes (1025): A2ML1, ABCA3, ABCC2, ABHD11, ACBD7, ACOT7, ACOXL, ACTL6A, ADAM8, ADAMDEC1, ADAR, ADGRG6, ADPRHL1, AGMAT, AGR2, AHCY, AHSA1, AIM2, AKAP1, ALG1, ALG8, ALYREF, AMZ2, ANAPC11, ANKRD22, ANKRD46, ANLN, ANO7, ANP32E, ANTKMT, AP1M2, APOC2, APPBP2, ARHGAP11A, ARHGAP11A-SCG5, ARHGAP11B, ARHGEF16, ARHGEF19, ARHGEF39, ARMC3, ASF1A, ASF1B, ASH2L, ASNS, ASPM, ASTN2, ATAD2, ATAD3A, ATAD5, ATG5, ATP2C2, ATP5F1C, AUNIP, AURKA, AURKB, AXIN1, AZIN1, B4GALNT4, BAG4, BATF, BATF2, BCL2L14, BEND3, BIRC5, BLM, BNIPL, BOLA2B, BORA, BPIFB1, BPNT1, BRCA2, BRIP1, BRIX1, BST2, BUB1, BUB1B, C12orf60, C17orf58, C17orf67, C1QBP, C1orf74, C21orf58, C5orf34, C5orf46, C8orf76, CACYBP, CALHM6, CALR, CANT1, CARMIL2, CATSPERQ, CBX2, CBX8, CCDC137, CCDC150, CCDC47, CCDC78, CCL5, CCNA2, CCNB1, CCNB2, CCNE1, CCNE2, CCNF, CCR6, CCT3, CCT5, CD2, CD24, CD27, CD274, CD38, CD3D, CD3G, CD52, CD72, CD79A, CD8B, CDC123, CDC20, CDC25A, CDC25B, CDC25C, CDC45, CDC6, CDC7, CDCA2, CDCA3, CDCA4, CDCA5, CDCA7, CDCA8, CDK1, CDKN1B, CDKN3, CDT1, CENPA, CENPE, CENPF, CENPH, CENPI, CENPK, CENPL, CENPM, CENPN, CENPQ, CENPU, CENPX, CEP152, CEP55, CEP85, CEP95, CFAP119, CFAP418, CGAS, CHAC2, CHAF1B, CHEK1, CHEK2, CHML, CHN2, CHRNG, CHTF18, CISH, CIT, CKAP2, CKAP2L, CKS1B, CKS2, CLDN1, CLDN3, CLDN7, CLEC18A, CLSPN, CLTC, CMPK2, CNTNAP2, COCH, COIL, COL11A2, COL9A3, COMMD3, COX11, CPA4, CRB3, CREB3L4, CRYBG1, CSE1L, CSTA, CTLA4, CTNND2, CTPS2, CTXN1, CXCL10, CXCL11, CXCL13, CXCL8, CXCL9, CYB561, CYC1, CYRIB, DARS2, DBF4, DCAF13, DCLRE1A, DCLRE1C, DCPH1, DCTPP1, DCXR, DDHD2, DDIAS, DDX11, DDX42, DDX60, DECR2, DEK, DEPDC1, DEPDC1B, DERL1, DERL3, DHTKD1, DHX40, DIAPH3, DLGAP5, DNA2, DNAAF11, DNAAF3, DNAAF5, DNAH11, DNAH14, DNAJA3, DNAJB11, DNAJC1, DNMT1, DNMT3B, DPP3, DSCC1, DSN1, DSP, DTL, DUS1L, E2F1, E2F2, E2F5, E2F7, E2F8, EAF2, EBAG9, EBP, EBPL, ECHDC3, ECT2, EDN2, EEF1AKMT4, EFNA4, EHHADH, EIF2AK1, EIF3B, EIF3H, EIF4EBP1, ELOC, EME1, ENO1, ENTPD2, ENY2, EPCAM, EPN3, EPOP, EPRS1, EPSTI1, ERCC6L, ERI2, ERICH2, ERP27, ERV3-1, ESCO2, ESPL1, ESRP1, ETNK2, ETV4, ETV7, EVPL, EXO1, EZH2, F12, F7, FAAH2, FAM110A, FAM111B, FAM227A, FAM24B, FANCA, FANCB, FANCD2, FANCE, FANCG, FANCI, FANK1, FASN, FBXL6, FBXO45, FBXO5, FBXO6, FCHO1, FCMR, FCRL5, FDPS, FEN1, FGD3, FGFR4, FIRRM, FLAD1, FLVCR1, FNTA, FOXH1, FOXM1, FRAT2, FREM2, FRMPD3, FSBP, FTSJ3, FZD6, G6PD, GALE, GAPDH, GARIN5A, GBP1, GBP4, GBP5, GDPD1, GEN1, GFI1, GFUS, GGH, GGT1, GINS1, GINS2, GLB1L2, GLDC, GMPS, GNPNAT1, GOLGA6L9, GPC2, GPR137C, GPR171, GPR19, GPR39, GREB1L, GRHL2, GSDMC, GTF3A, GTF3C6, GTPBP4, GTSE1, GZMA, H1-2, H1-3, H1-5, H2AC11, H2AC12, H2AC13, H2AC14, H2AC15, H2AC16, H2AC17, H2AC18, H2AC19, H2AC20, H2AC21, H2AC25, H2AC4, H2AC7, H2AC8, H2AX, H2AZ1, H2BC11, H2BC12, H2BC13, H2BC14, H2BC15, H2BC17, H2BC18, H2BC21, H2BC26, H2BC3, H2BC4, H2BC6, H2BC7, H2BC8, H2BC9, H3C10, H3C11, H3C12, H3C13, H3C14, H3C15, H3C2, H3C3, H3C4, H3C7, H3C8, H4C11, H4C12, H4C13, H4C14, H4C15, H4C3, H4C8, HAGHL, HASPIN, HAUS6, HAUS8, HDGF, HDIP1, HEATR6, HELLS, HERC5, HERPUD1, HES6, HESX1, HFE, HGD, HGH1, HID1, HJURP, HLA-A, HLA-B, HLA-DOB, HLA-F, HMG20B, HMGA1, HMGB1, HMGB2, HMGB3, HMMR, HOMER2, HOXB3, HOXC13, HPS3, HSD17B10, HSD17B7, HSP90AA1, HSPA14, HSPA1A, HSPA1B, HSPA6, HSPD1, HSPE1, HSPH1, IARS2, ICAM3, ICOS, IDH2, IDI1, IDO1, IFI27, IFI30, IFIH1, IGLL5, IGSF9, IKZF3, IL12RB1, IL18, IL21R, IL2RG, IL32, IL4I1, ILF2, IMPA2, INAVA, INTS2, INTS8, IPO4, IQANK1, IQGAP3, IRF9, ISG15, ISG20, ITGB7, JPH1, JPT1, JPT2, KAZALD1, KCNH1, KCNJ10, KCNK5, KCNV2, KCTD1, KIAA1549, KIF11, KIF14, KIF15, KIF18A, KIF18B, KIF20A, KIF20B, KIF22, KIF23, KIF24, KIF2C, KIF4A, KIFC1, KIFC2, KLHDC7B, KLHL17, KLRB1, KLRG2, KMO, KNL1, KNSTRN, KNTC1, KPNA2, KRT81, KRT86, KRTCAP3, LAGE3, LAMP3, LAPTM4B, LAX1, LCTL, LGALS3BP, LIG1, LIN9, LLGL2, LMNB1, LMNB2, LMTK3, LNX2, LOC105374298, LOC105375434, LOC112268458, LRATD2, LRGUK, LRP1B, LRR1, LRRC20, LRRC45, LRRC59, LRRC8E, LRRCC1, LRRIQ1, LRWD1, LSM1, LSM14B, LTB, LYZ, MAB21L4, MAD2L1, MAD2L2, MAGOHB, MAL2, MAP7, MAPK15, MATCAP2, MBOAT1, MBOAT2, MCM10, MCM2, MCM3, MCM4, MCM5, MCM7, MCM8, MCRIP2, MDH2, MED30, MELK, METTL13, METTL26, METTL2A, MEX3A, MFSD2A, MGME1, MIA3, MICB, MINDY4B, MISP, MKI67, MKS1, MMP1, MMP12, MMS22L, MND1, MPC2, MRPL12, MRPL13, MRPL27, MRPL38, MRPL58, MRPL9, MRPS26, MRPS34, MRPS7, MSH2, MSH6, MSL3B, MST1R, MTBP, MTERF3, MTFR2, MTMR4, MTRES1, MX1, MXD1, MYBL2, MYCBPAP, MYDGF, MZB1, MZT1, NAPSA, NBN, NCAPD2, NCAPG, NCAPG2, NCAPH, NCF1, NCOR2, NDC80, NDUFA9, NDUFAF6, NDUFB9, NEIL3, NEK2, NELL2, NET1, NETO2, NGEF, NIPSNAP1, NKG7, NKX3-1, NMB, NME1, NME1-NME2, NME2, NME4, NME8, NMRAL1, NOC2L, NOD2, NOL11, NOP2, NOP56, NOTCH2NLR, NPAS3, NQO1, NR2F6, NRCAM, NSD3, NSMCE2, NUCB2, NUDCD1, NUDT1, NUDT5, NUF2, NUP155, NUP210, NUP62CL, NUSAP1, NXT2, OAS2, OAS3, OASL, OIP5, ONECUT2, OPN3, ORC1, ORC6, OVOL2, OXLD1, P2RY10, PABPC1, PACSIN1, PAICS, PAM16, PANK1, PAQR4, PARP12, PASK, PAX9, PCCB, PCDHB5, PCDHB6, PCID2, PCK2, PCLAF, PCNA, PCYT2, PDCD10, PDCL3, PDE7A, PDIA4, PGAM5, PHB1, PHB2, PHEX, PHGDH, PHKG2, PIF1, PIM2, PIMREG, PITPNM3, PITX1, PKMYT1, PLAG1, PLCH1, PLEK2, PLEKHF2, PLEKHN1, PLK1, PLK4, PLP2, PLPP2, PLSCR2, PMCH, POC1A, POLE, POLE2, POLG2, POLQ, POLR2K, POLR3K, POP1, PPA1, PPAT, PPIL6, PPP1R16A, PRC1, PRDX4, PREP, PRLR, PRMT5, PRODH, PRR11, PRR4, PSMA4, PSMA7, PSMB5, PSMB8, PSMB9, PSMC5, PSMD12, PSME2, PSMG3, PSRC1, PTPN7, PTRH2, PTTG1, PXDNL, PXMP2, PYCR1, QRSL1, RAB11FIP1, RAB25, RAB26, RAB3B, RAB3D, RAC3, RACGAP1, RAD21, RAD51, RAD51AP1, RAD51C, RAD54B, RAD54L, RANBP17, RBBP8NL, RBIS, RBL1, RBP2, RCCD1, RDH16, RECQL4, REM2, RET, REXO5, RFC3, RFC4, RFWD3, RGPD1, RGPD2, RHOH, RHPN1, RIBC2, RIDA, RIGI, RMDN1, RMI1, RMI2, RMND1, RNASEH2A, RNF139, RNF17, RNF213, RNFT1, RNFT2, ROGDI, RP1, RPL30, RPL39L, RPP38, RPP40, RPS21, RPS6KB1, RPUSD1, RRM2, RSAD2, RTKN2, RTN4IP1, RUFY4, RUMY1, RUMY2, RUMY3, RUMY4, S100A14, SACK1D, SACK1G, SACK1H, SAMD10, SAMD9L, SAPCD2, SBK1, SCD, SCGB2A2, SCX, SDF2L1, SDR16C5, SEC63, SECTM1, SEPHS1, SEPHS2, SGO1, SGO2, SH2D1A, SHCBP1, SIGLEC5, SIRT7, SKA1, SKA2, SKA3, SKP2, SLAIN1, SLAMF7, SLC12A2, SLC12A8, SLC23A1, SLC25A10, SLC25A19, SLC26A6, SLC27A2, SLC29A2, SLC2A1, SLC2A5, SLC33A2, SLC35A2, SLC35B1, SLC37A4, SLC38A5, SLC39A11, SLC39A4, SLC50A1, SLC52A2, SLC7A5, SMARCD2, SMC4, SMG8, SMPD2, SMPDL3B, SMS, SNAPC3, SNRNP25, SNRPB, SNRPE, SNRPF, SNX10, SORD, SOX4, SP140, SPAG5, SPATA17, SPC24, SPDL1, SPOCD1, SPTSSA, SPTSSB, SQLE, SRD5A1, SRSF1, SRSF2, SSC4D, ST14, STAT1, STIL, STIP1, STK26, STMN1, STYXL1, SUV39H1, SUV39H2, SYNGR2, SYT13, TACC3, TACO1, TAF1A, TAGAP, TAP1, TAP2, TARP, TATDN1, TBC1D31, TBL1XR1, TBX19, TCAF2, TDP1, TDRD5, TEDC2, TESMIN, TESPA1, TEX22, TEX30, TFCP2L1, TFDP1, TFRC, THEM5, TICRR, TIGD1, TIMELESS, TIMM17B, TJP3, TK1, TLK2, TMEM132A, TMEM177, TMEM45A, TMEM63C, TMEM65, TMEM79, TMEM97, TMPO, TMSB15B, TMUB1, TNF, TNFAIP8, TNFSF13B, TNNT1, TOB1, TOM1L1, TONSL, TOP2A, TOPBP1, TP53INP1, TPD52, TPX2, TRAF3IP3, TRAIP, TRAP1, TRAPPC9, TRIB3, TRIM3, TRIM36, TRIM37, TRIM45, TRIM59, TRIM69, TRIP13, TRIQK, TROAP, TSPAN13, TTK, TTLL4, TUBA4A, TUBB, TUBD1, TXNDC11, TYMS, TYW2, UBD, UBE2C, UBE2L6, UBE2S, UBE2T, UBQLN4, UGT8, UHRF1, UNC119, UNC13D, USP18, USP32, VASH2, VDAC3, VIRMA, VPS72, VRK1, WARS1, WASF1, WASHC5, WDHD1, WDR62, WDR76, WDR90, WWP1, XK, XKRX, XRCC2, YDJC, YWHAZ, ZBP1, ZBTB24, ZFAND2A, ZGRF1, ZNF138, ZNF165, ZNF367, ZNF518B, ZNF519, ZNF572, ZNF623, ZNF692, ZNF695, ZNF724, ZNF92, ZSCAN16, ZSWIM3, ZWILCH, ZWINT, ZYG11A
Column: Table_4.xlsx-down-reg-Symbol

Genes (1170): A4GALT, AADAT, ABCA10, ABCA13, ABCA6, ABCA7, ABCA9, ABCB5, ABCC2, ABCC9, ABI3, ABI3BP, ABLIM2, ABO, ABR, ABTB2, ACAP1, ACAP3, ACCS, ACHE, ACOT11, ACRBP, ACSF3, ACSL6, ACSM1, ACVRL1, ADAM23, ADAM33, ADAMTS10, ADAMTS5, ADAMTS7, ADAMTS9, ADAP2, ADARB1, ADCY3, ADD2, ADD3, ADGRA2, ADGRB1, ADGRD1, ADGRE5, ADGRL3, ADH1C, ADM2, AFF2, AGAP2, AGAP3, AGER, AGMO, AGPAT4, AKAP12, AKAP6, AKNA, AKR1C2, ALB, ALDH8A1, ALK, AMIGO3, AMOTL1, AMPD3, ANK1, ANK2, ANKRD11, ANKRD23, ANKRD36C, ANKRD6, ANO2, ANO8, ANTXR2, AOPEP, APBA1, APBB1IP, APOBEC3C, APOBEC3D, APOBEC3G, APOD, ARAP1, ARAP3, ARHGAP10, ARHGAP20, ARHGAP22, ARHGAP24, ARHGAP25, ARHGAP30, ARHGAP31, ARHGAP4, ARHGAP45, ARHGAP9, ARHGEF1, ARHGEF40, ARID5A, ARL10, ARMCX4, ARR3, ARRDC4, ASAP2, ASPA, ASTL, ATG2A, ATOH8, ATP2B2, ATP8B4, AVPR2, BACH2, BAHCC1, BATF3, BCAR1, BCL11A, BCL2A1, BCL9L, BCO2, BHLHE22, BHLHE41, BICD1, BICRA, BIN1, BIN2, BIRC3, BMP2, BMPER, BMX, BRD4, BRME1, BTBD19, BTK, BTNL9, C10orf105, C11orf21, C11orf96, C16orf89, C1QTNF1, C6orf163, C7, CACNA1C, CACNA1G, CACNA1I, CACNA2D1, CAPN10, CAPN3, CAPN5, CARD11, CARMIL2, CBLB, CBLN4, CBS, CBX5, CCDC102A, CCDC136, CCDC141, CCDC154, CCDC62, CCDC8, CCDC88B, CCDC88C, CCL14, CCM2L, CCN5, CCND2, CCR7, CCSER1, CD1E, CD200, CD248, CD28, CD300LG, CD34, CD37, CD40, CD5, CD6, CD72, CD79B, CD84, CDH23, CDH26, CDK11A, CDK11B, CDK3, CDKN1C, CECR2, CEL, CELF2, CEP112, CEP164, CEP295NL, CFAP410, CFD, CFLAR, CHERP, CHST11, CIITA, CIMAP1B, CLDN15, CLDN5, CLEC10A, CLEC1A, CLEC2D, CLEC3B, CLIC2, CLIP2, CLIP3, CLNK, CLTCL1, CMTM1, CNKSR2, CNNM1, CNR1, CNR2, CNTLN, CNTNAP1, COL11A2, COL16A1, COL18A1, COL25A1, COL27A1, COL4A3, COL6A2, COL6A6, COLEC10, CORO1A, CORO2B, CORO7, CORO7-PAM16, COX7A1, CPED1, CPNE8, CPXM1, CPZ, CR1, CREB5, CRLF3, CRMP1, CROCC, CRTAC1, CRTC1, CSF2RB, CSNK1G2, CSTA, CTLA4, CTSG, CWC25, CXCL12, CXorf65, CYGB, CYP19A1, CYP2D6, CYTH1, CYTH4, DAAM2, DAB2, DBN1, DCAF15, DCHS1, DCLK1, DDB2, DDI1, DDIT3, DDX11, DENND2A, DENND2B, DENND3, DENND4B, DEPDC5, DES, DGKA, DGKG, DGKQ, DGKZ, DIAPH2, DIP2A, DIP2C, DISC1, DLEU7, DLG2, DLG4, DLL1, DLL4, DMBT1, DMD, DNAH1, DNAH12, DNAJB5, DNHD1, DNM1, DNMT3A, DOCK2, DOCK6, DOK2, DOT1L, DPEP1, DPEP2, DPP4, DPY19L2, DPYSL2, DPYSL4, DSCAML1, DTX1, DUOX1, DUXB, DYNC1I1, DYNLT4, EAF2, EBF1, ECEL1, EDA, EEPD1, EGR2, EHBP1L1, EHD2, ELL, ELMO1, ELOVL7, EMID1, EMILIN1, EMILIN2, EML3, ENGASE, ENPP2, ENPP3, ENTPD1, EOMES, EPB41L2, EPB41L3, EPCIP, EPHA2, EPHA6, EPHB1, ERG, ERV3-1, ERVW-1, ESRRB, ETV5, EVC, EVC2, F10, F13A1, F5, FADS3, FAIM2, FAM117A, FAM13A, FAM13C, FAM193A, FAM193B, FAM43A, FAM53A, FAM53B, FAM90A1, FARP2, FAS, FAT4, FCGRT, FCHO1, FCRL6, FCSK, FDCSP, FGD2, FGD5, FGFR1, FGGY, FHL1, FHL5, FHOD1, FHOD3, FKBP8, FLG, FLG2, FLI1, FLNC, FLT3LG, FLT4, FLYWCH1, FMNL1, FMNL2, FMNL3, FMO3, FNBP1, FOLR2, FOXK1, FOXP3, FRAS1, FREM1, FRMPD1, FRMPD3, FSCN1, FTL, FUOM, FUT4, FXYD1, FXYD6, FXYD6-FXYD2, FYB1, FYN, GAB3, GABBR1, GAK, GALM, GALNT12, GALNT15, GALNT18, GALT, GAS6, GBGT1, GBP6, GDF11, GDF7, GDPD5, GFRA2, GGT1, GIGYF1, GIMAP1, GIMAP1-GIMAP5, GIMAP5, GIMAP7, GIPC3, GLI1, GLIS2, GMFG, GMIP, GNG2, GOLGA8A, GOLGA8J, GOLGA8N, GOLGA8O, GOLGA8Q, GOLGA8R, GOLGA8T, GOSR1, GPC2, GPR146, GPR17, GPR4, GPRASP1, GPSM1, GPX2, GRAMD1B, GRAMD2B, GRAMD4, GRAP, GRAP2, GRIK5, GRIN1, GRIN2A, GRIN2C, GRIN3B, GRK5, GRM7, GSDME, GSN, GSTM5, GVQW3, GYPC, H1-1, H1-10, H3-7, HABP4, HAPLN3, HBA1, HBA2, HBB, HCAR2, HCAR3, HCK, HDAC10, HDAC9, HERC3, HHIP, HIC1, HIF3A, HIP1R, HLX, HOXB6, HOXD10, HOXD3, HPGD, HPSE2, HRH1, HRNR, HS3ST2, HSPA12B, HSPB2, HSPG2, HTR1F, HUNK, HVCN1, IFFO1, IFI16, IFNAR2, IGF1, IGFBP4, IGFBP6, IGFL2, IGFN1, IGSF9, IHO1, IKZF1, IKZF4, IL10, IL10RA, IL11RA, IL16, IL1R2, IL20RB, IL2RA, ILDR2, INMT, INPP5D, INPP5E, INSRR, INSYN2B, INTS1, INTS6L, IQSEC1, IRAG1, IRAG2, IRF1, ISM1, ITGA2B, ITGA7, ITGAM, ITGAX, ITGB2, ITIH4, ITK, ITPKB, ITSN1, JAK3, JAKMIP1, JMJD7-PLA2G4B, KALRN, KBTBD12, KCNA2, KCNA6, KCNAB2, KCND1, KCNIP1, KCNJ5, KCNJ8, KCNK3, KCNMB1, KCNMB4, KCNN3, KCNQ5, KCNT2, KDM2B, KDM6B, KEL, KIAA0930, KIAA1614, KIAA1755, KIF1A, KIF21B, KIF26A, KL, KLF11, KLHL13, KLHL29, KLHL31, KLRC4-KLRK1, KLRD1, KLRK1, KMT2D, KRABD3, KRI1, KRT14, KRT15, KRT6B, LAG3, LAMB3, LARP6, LAT, LCAT, LDB2, LDB3, LDLRAD2, LENG8, LGALS9, LGI2, LGI4, LGR5, LHFPL6, LILRB1, LILRB5, LIMS2, LIX1L, LNP1, LOC102724560, LOC105374341, LOC107984876, LOC107987292, LOC400499, LOC728392, LONRF3, LOXL4, LPIN1, LRCH4, LRP1, LRRC2, LRRC7, LRRN4CL, LSAMP, LSP1, LTBP4, LURAP1, LUZP2, LY75, LYVE1, LZTS1, MACF1, MAD1L1, MAF, MAFK, MAMDC2, MAML2, MAMLD1, MAP1B, MAP1LC3B2, MAP3K10, MAP3K14, MAP3K6, MAP4K1, MAPK8IP3, MAPKBP1, MARCO, MARK1, MAST3, MATK, MED15, MEDAG, MEGF6, MEIS1, MEIS2, METTL24, MFGE8, MFNG, MGAT3, MGAT5B, MGRN1, MIB2, MICAL1, MICU3, MINDY4, MIOX, MLLT6, MLXIP, MMP23B, MMP28, MMRN1, MOB3A, MOCS1, MPIG6B, MPRIP, MPZ, MRC1, MRGPRF, MROH7, MROH9, MRTFA, MS4A4A, MSC, MT-CYB, MT-ND4, MT-ND4L, MT-ND5, MT-ND6, MTRFR, MTSS2, MUC12, MUSTN1, MYCN, MYH3, MYH7B, MYLK3, MYO18A, MYO1E, MYO1F, MYO1G, MYO5A, MYO9B, MYOCD, MYOM1, MYOM2, NACAD, NCALD, NCF4, NCK2, NCKAP5L, NCOR2, NDNF, NDOR1, NEB, NECTIN3, NFAM1, NFATC2, NGF, NGFR, NHSL1, NHSL2, NIBAN3, NKD2, NLGN2, NLGN3, NLRP1, NMNAT2, NOTCH1, NOTCH4, NOVA1, NOVA2, NPHP4, NPIPB5, NPL, NPR2, NR2F1, NR3C2, NR4A2, NRG2, NRN1, NRP2, NRROS, NRXN3, NSG1, NTRK3, NUAK1, NUAK2, NUDT8, NUTM2B, NXPE1, OAF, OR52N2, OR52N4, OSCAR, OSGIN1, OVCH1, P2RY10, PAG1, PAMR1, PAPLN, PAPPA2, PAQR6, PARD3B, PARM1, PARP8, PARVG, PBX4, PCDH9, PCDHB11, PCDHB12, PCDHB4, PCDHB6, PCDHB8, PCDHB9, PCDHGA1, PCDHGA12, PCDHGA3, PCDHGA5, PCDHGA6, PCDHGA7, PCDHGA8, PCDHGA9, PCDHGB3, PCDHGC3, PCDHGC4, PCDHGC5, PCNT, PCOLCE, PCSK5, PCSK9, PCYT1B, PDE1A, PDE1B, PDE2A, PDE9A, PDGFA, PDGFRB, PDLIM4, PDLIM7, PDPR, PDZD4, PEAR1, PELI1, PFKFB1, PGAP4, PHF21A, PHF24, PHLDA3, PHLDB1, PHRF1, PIDD1, PIGR, PIK3C2G, PIK3CD, PIK3R5, PIK3R6, PIKFYVE, PIWIL4, PKD1, PKD1L2, PKD1L3, PKD2, PKDCC, PKHD1L1, PLA2G2D, PLA2G3, PLA2G4B, PLAC9, PLCB1, PLCB2, PLCG1, PLCXD3, PLEKHG2, PLEKHG5, PLEKHH2, PLEKHM2, PLK3, PLP1, PLPP7, PLTP, PLXDC1, PLXNA1, PLXNB3, PMEL, PMEPA1, PML, PNMA3, PNPLA6, POLN, POU2AF3, POU2F2, POU6F1, PPFIA2, PPFIA4, PPM1F, PPP1R12C, PPP1R16B, PPP1R18, PPP1R3G, PPP2R2B, PPP6R2, PRAM1, PRCD, PRDM11, PRDM8, PRELP, PREX2, PRG4, PRKCA, PRKCE, PRKCH, PRKD1, PROX1, PRPF40B, PRR5, PRR5L, PRRG3, PRUNE2, PRX, PSTPIP1, PTCH1, PTGDS, PTGER4, PTGIS, PTH1R, PTK2B, PURG, PVRIG, PXN, PYGM, RAB39A, RAB3C, RAB3IL1, RADX, RAPGEF1, RASA3, RASA4, RASA4B, RASAL3, RASGRP2, RASGRP4, RASL12, RASSF2, RASSF5, RAVER1, RBM19, RCSD1, REM1, RENBP, REX1BD, RFLNA, RFX1, RFX2, RGL1, RGS12, RGS13, RGS9, RHBDL3, RHOF, RHOJ, RILPL1, RIMBP2, RIMS1, RIN3, RIPOR1, RIPOR2, RIPOR3, RNF166, RNF19B, RNF43, RNF44, RNPEPL1, ROBO1, ROBO3, ROR2, RPS6KA3, RSPO3, RSRC2, RTL1, RTN1, RUBCNL, RUFY4, RUNX1T1, RUNX3, RUSC2, SAMD3, SAP25, SASH3, SAXO4, SBF1, SBNO2, SCARA5, SCARF1, SCARF2, SCGN, SCN3A, SCN9A, SDK2, SELL, SEMA4D, SEMA5A, SEMA6A, SEPTIN4, SERPINA9, SETD1B, SF3A2, SGPP2, SGSM3, SGTB, SH2B3, SH2D3C, SH2D4B, SH3BP2, SH3KBP1, SH3RF3, SH3TC1, SHANK1, SHANK3, SHE, SHROOM4, SIGLEC1, SIGLEC16, SIGLEC9, SIPA1, SKI, SLC12A3, SLC12A4, SLC12A7, SLC13A4, SLC15A2, SLC16A8, SLC18A2, SLC1A7, SLC24A4, SLC25A34, SLC47A1, SLC5A11, SLC5A9, SLC60A2, SLC6A12, SLC6A16, SLC6A6, SLC6A8, SLC9A9, SLCO2A1, SLCO3A1, SLCO5A1, SLFN11, SLFN12L, SLFN13, SLIT1, SLIT2, SLIT3, SMARCA4, SMIM38, SMYD4, SNAP25, SNAPC4, SNCA, SNED1, SOBP, SOCS1, SOD3, SOX10, SOX18, SPATA31G1, SPDYE18, SPEG, SPG7, SPI1, SPIB, SPN, SPOCK2, SPON2, SPTA1, SRGAP3, SRPX, SSBP4, SSPN, SSUH2, ST3GAL2, ST3GAL3, ST3GAL5, ST6GALNAC1, STAB1, STAB2, STAC3, STAMBPL1, STAR, STARD8, STARD9, STIM2, STIMATE, STIMATE-MUSTN1, STING1, STK10, STON1-GTF2A1L, STRA6, STRADA, STX2, SUFU, SUGP2, SULT1C2, SULT1C4, SULT1E1, SV2B, SYNE1, SYNE3, SYNPO2, TAF1C, TAFA5, TAMALIN, TBKBP1, TBX2, TBX5, TCF25, TCF7, TCF7L1, TCF7L2, TCIRG1, TCL1A, TECPR1, TENM1, TENM4, TESPA1, TGFB1, TGFBR2, TIAM2, TIE1, TLE4, TLL1, TMC8, TMEM120B, TMEM131L, TMEM132A, TMEM161A, TMEM220, TMEM255A, TMEM255B, TMEM259, TMEM72, TMPRSS2, TMPRSS5, TNFAIP2, TNFAIP8, TNFRSF10D, TNFRSF14, TNFRSF1B, TNFRSF25, TNFRSF6B, TNFRSF8, TNNI1, TNNT2, TNS1, TNXB, TPCN1, TPM2, TPST1, TRABD2A, TRAF1, TRAF3IP3, TREH, TRIM56, TRIM74, TRNP1, TRO, TRPA1, TRPM2, TRPV2, TSBP1, TSHZ2, TSPAN11, TSPAN14, TSPAN32, TTC7B, TTN, TUBGCP6, TVP23C-CDRT4, TWIST1, TXK, TYK2, UBASH3A, UBQLNL, UCP3, UMODL1, UNC79, UTRN, UVRAG, UVSSA, VAV1, VCAM1, VEGFD, VIM, VIT, VSIR, VWCE, VWF, WAS, WDFY4, WDR49, WDR81, WDR86, WIPF1, WIPF3, WIZ, WNT10B, WSB1, WT1, WWP2, XG, XKR9, XNDC1N, XPNPEP2, YJEFN3, ZAP70, ZBTB46, ZDHHC14, ZDHHC8, ZEB2, ZFHX3, ZFP57, ZFPM1, ZFPM2, ZFYVE28, ZNF276, ZNF385D, ZNF423, ZNF503, ZNF541, ZNF626, ZNF737, ZNF831, ZSWIM6
Column: Table_5.xlsx-up_reg-Symbol

Genes (1402): AAGAB, AAMP, AAR2, AASDHPPT, ABAT, ABCE1, ABHD14A-ACY1, ABHD16A, ABHD17C, ABHD2, ABITRAM, ABT1, ACBD3, ACLY, ACOT1, ACOT4, ACP1, ACSF2, ACTL10, ACTL6A, ACY1, ADIPOR1, ADPRHL1, ADPRS, ADSS2, AFG3L2, AHCYL1, AK8, AKR7A2, ALDH3A2, ALDH6A1, ALDH9A1, ALG5, ALG8, ANAPC11, ANAPC13, ANKEF1, ANKRD9, ANLN, ANP32A, AP1S1, AP2M1, AP3S2, APEH, APEX1, APH1A, APPBP2, AQR, ARF1, ARF4, ARFGEF2, ARFIP2, ARHGAP11A, ARHGAP35, ARHGEF35, ARL1, ARL4D, ARL6IP1, ARL6IP6, ARL8B, ARMC1, ARMC10, ARPC3, ARPIN-AP3S2, ARPP19, ARTN, ARV1, ASAH1, ASB13, ASB7, ASF1B, ASPN, ATAD2, ATF1, ATP5F1A, ATP5F1C, ATP5IF1, ATP5MC1, ATP5MC2, ATP5MF, ATP5MJ, ATP5PB, ATP5PD, ATP6AP2, ATP6V1A, ATP7B, ATP8B1, ATPAF1, AURKA, AXDND1, B3GALNT1, B3GALT9, B4GALT2, B4GALT3, BAG4, BCAR3, BCAS1, BCAS2, BCAS4, BCCIP, BCDIN3D, BCKDHA, BCKDK, BCL10, BCL7C, BECN1, BFAR, BLZF1, BMI1, BMPR1B, BNIPL, BOD1, BORCS7, BPHL, BPIFB1, BPNT1, BRK1, BROX, BTBD1, BTF3L4, BTG2, BUD31, BYSL, BZW1, C17orf58, C1D, C1GALT1C1, C1QBP, C1orf226, C2orf15, C2orf69, C3orf38, C6orf132, C8orf33, CA14, CABLES1, CACNA1D, CACNG4, CADM4, CALM2, CAP2, CAPN8, CAPNS1, CAPZA1, CARNMT1, CBLC, CBX3, CCDC117, CCDC126, CCDC15, CCDC25, CCDC43, CCDC6, CCNP, CCT3, CCT6A, CD164, CD2AP, CD2BP2, CD46, CD9, CDC123, CDC20, CDC23, CDC50B, CDC5L, CDCA2, CDCP1, CDIPT, CDK7, CDKN1B, CDS1, CDV3, CEACAM5, CEACAM6, CELSR1, CENPP, CENPQ, CENPX, CEP15, CEP20, CEP41, CEP76, CETN2, CFAP119, CFAP157, CFAP298, CFAP90, CFAP97, CFB, CGN, CHAC2, CHAD, CHCHD1, CHCHD4, CHCHD5, CHCHD7, CHI3L2, CHMP2A, CHMP2B, CHMP4B, CHMP4C, CHRAC1, CIAO2A, CIMIP2A, CIPC, CITED4, CKAP2, CKMT1A, CKMT1B, CKS1B, CKS2, CLDN7, CLIC1, CLIC6, CLP1, CLPSL2, CLPX, CLRN1, CMAS, CNFN, CNOT7, CNTN5, COA3, COA4, COA6, COG2, COMMD2, COMMD3, COMMD3-BMI1, COMMD4, COMMD6, COPA, COPB1, COPB2, COPG1, COPS2, COPS3, COPS5, COPS9, COPZ1, COX16, COX5A, COX6A1, COX6B1, COX6C, COX7C, COX8A, COXFA4, CPNE3, CPT2, CREB3L4, CRIP1, CRKL, CRLS1, CRNKL1, CSE1L, CSNK1A1, CSNK1G1, CSNK2A1, CSNK2B, CST4, CSTF1, CSTF2, CTH, CTR9, CUTA, CYB5A, CYB5R1, CYC1, DAG1, DAP3, DARS2, DAXX, DBNDD2, DBR1, DCAF10, DCAF11, DCAF13, DCDC1, DCLRE1A, DCPH1, DCTN6, DCTPP1, DCUN1D1, DDAH1, DDB1, DDR1, DDX20, DDX21, DHRS11, DHX29, DHX32, DIS3L, DLAT, DMAC2, DNAAF4, DNAJA4, DNAJB1, DNAJC1, DNAJC12, DNAJC19, DNAJC22, DNTTIP2, DPCD, DPH2, DPM1, DPM2, DPM3, DPY30, DSCC1, DSG2, DSTN, DTD2, DUS4L, DUSP12, DUSP16, DUSP23, DUSP3, DUSP4, DYNC1I2, DYNLL1, DYNLRB1, DYNLT2B, DYNLT3, EAPP, EBNA1BP2, EBPL, ECT2, EDEM3, EEF1AKMT4-ECE2, EFL1, EFNA1, EFR3A, EFTUD2, EI24, EID2, EIF1AD, EIF1AX, EIF2A, EIF2AK1, EIF2B5, EIF2S1, EIF2S3B, EIF3E, EIF3H, EIF4A2, EIF4A3, EIF4E, EIF5A, EIF6, ELMOD2, ELOB, ELOC, ELP4, EMC2, EMC3, EMC4, EMC6, EME1, EML2, ENAH, ENOPH1, EPB41L1, EPS8L1, ERAL1, ERBB3, ERGIC1, ERGIC3, ERH, ERI2, ERLEC1, ERLIN1, ERLIN2, ESCO2, ESR1, ESRP1, ETNK2, EVPL, EXOSC5, FAAH, FAAP24, FADD, FAHD1, FAM120A, FAM162A, FAM167A, FANCD2OS, FANCI, FANK1, FARP1, FASTKD2, FASTKD3, FBXL3, FBXO22, FBXO28, FBXO45, FBXW9, FEM1B, FGF9, FH, FKBP4, FKBPL, FLAD1, FLOT1, FN3KRP, FPGT, FRMD7, FSAF1, FSIP1, FUT1, FUT2, FXYD3, G2E3, GALNT1, GALNT7, GATA3, GCAT, GCC1, GDE1, GDF9, GDPGP1, GEMIN2, GEMIN6, GEMIN7, GET3, GFER, GFM1, GGPS1, GID8, GINS1, GINS2, GIPC1, GJA1, GLCE, GLO1, GLRX5, GLUL, GMFB, GMPR2, GNAI3, GNG5, GNL3, GNPAT, GOLGA5, GOLM1, GOLPH3, GPATCH4, GPN1, GPR27, GPSM2, GREB1L, GRIK3, GRINA, GRPEL1, GRPEL2, GSKIP, GSPT1, GSTCD, GSTM4, GTF2A2, GTF2B, GTF2E1, GTF3A, GTF3C3, GYG1, GZF1, H3-3A, H3C7, H4C8, HACD2, HAT1, HAUS2, HAX1, HDAC11, HDGF, HEATR1, HINT1, HINT2, HK1, HMGB1, HMGN1, HNRNPF, HNRNPK, HOOK1, HPN, HSBP1L1, HSD17B10, HSP90AB1, HSPA14, HSPA4, HSPBP1, HSPE1, HSPE1-MOB4, HYLS1, IARS1, IARS2, IDH2, IDH3B, IER3IP1, IFRD2, IFT22, IFT25, IFT52, IFT56, IFT70A, IGF1R, ILF2, ILRUN, IMP3, IMPACT, IMPDH2, INSIG2, INSYN2A, INTS14, INTS6, IPO4, IPO5, IPPK, IQANK1, IQGAP1, ISCA1, ISG20L2, ITPA, ITPKC, JAGN1, JPT2, JTB, JUP, KAT14, KBTBD4, KBTBD7, KCNF1, KCNH1, KCNK15, KCTD3, KCTD6, KCTD9, KDELR1, KDF1, KDM5B, KIAA0040, KIAA1143, KIF22, KIF23, KIF5C, KIFBP, KITLG, KLHDC3, KLHDC9, KLHL11, KLHL12, KLHL38, KLK6, KPNA4, KRAS, KRT10, KRT18, KRT19, KRT8, KRTCAP2, LACTB2, LAMTOR2, LAMTOR3, LAMTOR5, LANCL1, LCMT2, LCN2, LGALS8, LIPH, LLGL2, LMAN1, LMAN2L, LNX2, LOC101929937, LOC105374298, LRATD2, LRBA, LRG1, LRIF1, LRIG1, LRP1B, LRPPRC, LRRC1, LRRC42, LRRC8E, LSM1, LSM3, LSM5, LTAP1, LURAP1L, LYPD3, LYSET, M6PR, MACIR, MAD2L1BP, MAGED2, MAGI3, MAK16, MAL2, MAP4K3, MAPK13, MAPK4, MAPK8IP2, MAPRE1, MAPT, MARCHF5, MASTL, MAT2B, MATCAP2, MBD2, MCAT, MCCC2, MDH1, MEA1, MEAF6, MED19, MED20, MED21, MED7, MESD, MESP1, MESP2, METAP2, METTL2A, METTL5, MFAP1, MFAP3, MGAM, MGST3, MIA3, MICU2, MIMS1, MIMS2, MINDY4B, MIOS, MIS12, MIS18A, MISFA, MISP, MIX23, MKRN2, MMADHC, MMUT, MOB4, MOCS3, MORF4L2, MORN2, MOSPD1, MPI, MRGBP, MRM1, MRM2, MRPL10, MRPL13, MRPL14, MRPL15, MRPL2, MRPL24, MRPL3, MRPL32, MRPL37, MRPL40, MRPL45, MRPL46, MRPL47, MRPL51, MRPL54, MRPL55, MRPL58, MRPL9, MRPS10, MRPS12, MRPS14, MRPS15, MRPS16, MRPS17, MRPS18A, MRPS18B, MRPS21, MRPS23, MRPS24, MRPS30, MRPS33, MRPS34, MRPS35, MRPS7, MRS2, MTBP, MTCH2, MTERF2, MTERF3, MTFMT, MTX1, MTX2, MUC19, MYCBP, MYL12A, MYL12B, MYLIP, MZT1, NAA20, NAA50, NAPA, NARS1, NAT1, NAT14, NAXE, NBN, NBPF4, NBPF6, NBR1, NCAM2, NCKAP1, NCSTN, NDC1, NDFIP2, NDUFA1, NDUFA11, NDUFA12, NDUFA2, NDUFA3, NDUFA5, NDUFA7, NDUFA8, NDUFAB1, NDUFAF6, NDUFB10, NDUFB3, NDUFB5, NDUFB9, NDUFC2, NDUFC2-KCTD14, NDUFS2, NDUFS5, NDUFV2, NEBL, NECAB3, NECAP1, NECTIN2, NEDD8, NEDD8-MDP1, NEK2, NELFE, NENF, NEU1, NGRN, NHP2, NIFK, NIPA1, NIPA2, NIPSNAP2, NIT1, NKAIN1, NLRP2, NMD3, NME1-NME2, NME2, NOL11, NOL7, NOP10, NPM1, NR2C2AP, NRAS, NRSN2, NSMCE1, NUDT5, NUP133, NUP210, NUP35, NUP37, NUP58, NUP88, NUPR2, NXT1, OAT, OBI1, OBP2A, ODR4, OLA1, OPA1, OPRD1, ORAI3, OSGIN2, OSTC, OTUD7B, OVOL1, PACSIN3, PAFAH1B3, PAIP1, PAQR5, PARD6B, PARS2, PATJ, PBK, PBX1, PCBD1, PCGF1, PCLAF, PCNA, PCSK6, PCYT2, PDCD10, PDCD4, PDCD5, PDCD6, PDHB, PDIA3, PDRG1, PDZD11, PEF1, PET117, PEX11A, PEX11B, PEX19, PEX6, PFDN6, PFN2, PGRMC1, PHB1, PHB2, PHF20L1, PHKG2, PHOSPHO2, PIERCE1, PIGB, PIGC, PIGN, PIGP, PIGX, PIH1D2, PIN4, PITX1, PLAAT4, PLEKHF2, PLGRKT, PLPBP, PLPP2, PLPP6, PMF1, PNPLA4, PNPO, POC1A, POC1B-GALNT4, POFUT1, POGK, POLD2, POLDIP2, POLR1B, POLR1C, POLR1D, POLR1H, POLR2G, POLR2I, POLR2K, POLR3F, POLR3K, POMGNT2, POMP, POP4, PPA1, PPAT, PPCS, PPIA, PPM1J, PPP1CA, PPP1R11, PPP1R2, PPP1R3D, PPP1R7, PPP1R8, PPP2CA, PPP2CB, PPP2R2A, PPP2R5D, PPP4C, PPP4R1, PPT1, PRADC1, PRC1, PRDX2, PRELID1, PRELID3B, PRKAG1, PRKAR2A, PRKCI, PRMT5, PROSER2, PRPF4, PRR15L, PRR19, PRR36, PRRC1, PRRG2, PRSS22, PRSS54, PRSS8, PRXL2B, PSENEN, PSMA1, PSMA4, PSMA5, PSMA6, PSMA7, PSMB2, PSMB4, PSMB8, PSMC4, PSMD14, PSMD2, PSMD4, PSMD5, PSMD6, PSME1, PSME2, PSME3, PSMF1, PSMG2, PTGES, PTK6, PTP4A1, PTP4A2, PTPN3, PUF60, PUS3, PUS7L, PXMP2, PYCR1, PYCR3, PYGO2, PYM1, QDPR, RAB10, RAB11A, RAB18, RAB1B, RAB25, RAB27B, RAB2A, RAB4A, RAB5C, RAB5IF, RAB6A, RABGGTB, RABIF, RAC3, RAD21, RAD23B, RAE1, RALGPS2, RAMAC, RAN, RAP2C, RARS1, RASSF7, RBBP5, RBBP7, RBBP9, RBIS, RBM47, RCN2, RCOR3, REPS2, RET, RETREG2, RETREG3, RFK, RGL2, RHCE, RHOA, RHOC, RHOD, RIDA, RIMS4, RMND5A, RND2, RNF11, RNF13, RNF139, RNF17, RNF183, RNF40, RNF5, RNF6, RNF7, RNMT, ROMO1, RPF1, RPL18, RPL22L1, RPL26L1, RPL28, RPL7L1, RPL8, RPN2, RPRD1A, RPS10, RPS10-NUDT3, RPS24, RPS27, RPS5, RPSA2, RPUSD2, RRAGC, RRP15, RRP36, RSL1D1, RSL24D1, RSPH1, RSPH9, RTF2, RTN4RL1, RUSF1, RUVBL1, RUVBL2, RXYLT1, RYBP, RYK, S100A13, S100A14, S100A16, SACK1H, SAE1, SAMD10, SAP18, SAR1A, SAYSD1, SCAMP1, SCGB1D2, SCUBE2, SDF2, SDHB, SDHC, SEC11A, SEC22B, SEC23B, SEH1L, SELENBP1, SELENOF, SELENOS, SELENOT, SELENOW, SEPHS2, SERF2, SERINC2, SERP1, SERPINA3, SERTAD3, SET, SFXN1, SGPL1, SHANK2, SHARPIN, SIAH2, SIKE1, SKA3, SKIC8, SKP1, SLC19A2, SLC1A1, SLC25A10, SLC25A15, SLC25A23, SLC25A24, SLC25A26, SLC25A39, SLC25A46, SLC27A2, SLC27A5, SLC30A1, SLC30A9, SLC35D1, SLC38A1, SLC39A1, SLC39A7, SLC39A9, SLC44A4, SLC50A1, SLC52A3, SLC9D1, SMARCD2, SMC4, SMG8, SMIM13, SMIM20, SMIM22, SMIM26, SMIM34, SMKR1, SMPDL3B, SMS, SNAPC2, SNAPIN, SNRNP25, SNRNP40, SNRPB, SNRPB2, SNRPC, SNRPD1, SNRPD2, SNRPE, SNRPF, SNRPG, SNX4, SOCS6, SOD1, SORT1, SOX12, SP3, SPAG17, SPATA24, SPATA31H1, SPATA46, SPATA6L, SPCS1, SPINT1, SPOCD1, SPR, SPRYD4, SPTLC1, SPTLC3, SPTY2D1, SRMS, SRP14, SRP54, SRP9, SRPK1, SRXN1, SS18L2, SSB, SSBP1, SSR2, SSR3, SSU72, SSX2IP, ST20-MTHFS, STARD10, STARD7, STK16, STMND1, STMP1, STOML2, STUB1, STXBP2, STXBP3, STYXL1, SUB1, SUCLG2, SUMO1, SUMO2, SUPT16H, SUPT20H, SUSD3, SUV39H2, SYAP1, SYBU, SYNE4, SYNJ2BP-COX16, SYPL1, SYT13, TACO1, TAF9, TARBP1, TARS2, TATDN1, TCEA3, TCFL5, TCTA, TDRD12, TDRD5, TEFM, TEX2, TFAM, TFB2M, TFF3, TFG, TGDS, THOC7, THUMPD3, TIGD6, TIMM17A, TIMM17B, TIMM23, TIMM50, TIMM9, TIPARP, TJP3, TLCD1, TLE6, TM9SF1, TM9SF2, TMA7, TMBIM6, TMCO1, TMED2, TMED7, TMED7-TICAM2, TMEM106C, TMEM11, TMEM141, TMEM147, TMEM14A, TMEM14B, TMEM14C, TMEM179B, TMEM183A, TMEM186, TMEM209, TMEM219, TMEM223, TMEM230, TMEM254, TMEM258, TMEM265, TMEM41A, TMEM50A, TMEM59, TMEM69, TMEM70, TMEM79, TMEM87B, TMEM9, TMPRSS3, TMX1, TOB1, TOM1L1, TOMM20, TOMM40, TOMM6, TOMM70, TOR1AIP2, TPD52, TPI1, TPM3, TPMT, TPRG1, TPRKB, TRAM1, TRAPPC6A, TRIAP1, TRIB1, TRIM27, TRIP6, TRMT10C, TRMT5, TRPS1, TRUB1, TRUB2, TSEN15, TSEN34, TSG101, TSLIG2, TSNAX, TSPAN13, TSTD1, TTC39A, TTI2, TUBB4B, TUBG1, TUFM, TUFT1, TWF1, TXNDC11, TXNDC12, TXNL1, TYW2, TYW3, UAP1, UBA5, UBE2H, UBE2M, UBE2Q2, UBL4A, UBL7, UBR7, UBXN8, UFC1, UGCG, UHMK1, UMPS, UNC45A, UNG, UQCC2, UQCC5, UQCR10, UQCRC1, UQCRFS1, UQCRQ, URGCP-MRPS24, URM1, USP14, USP43, UTP23, VAMP3, VAPA, VDAC2, VDAC3, VKORC1, VMA12, VMA21, VMA22, VPS25, VPS26A, VPS37A, VPS37D, WASHC5, WASL, WDR3, WDR75, WDR83OS, WDR93, WNK4, WRNIP1, XRCC6, XRN2, YIF1A, YIPF1, YIPF3, YIPF5, YIPF6, YME1L1, YRDC, YTHDF2, YWHAH, YWHAZ, ZBTB26, ZBTB41, ZBTB7B, ZBTB9, ZCCHC3, ZCRB1, ZDHHC4, ZDHHC5, ZDHHC9, ZMAT2, ZMAT5, ZMPSTE24, ZMYND10, ZNF112, ZNF12, ZNF146, ZNF16, ZNF17, ZNF175, ZNF200, ZNF222, ZNF230, ZNF234, ZNF239, ZNF24, ZNF257, ZNF260, ZNF264, ZNF268, ZNF28, ZNF281, ZNF283, ZNF30, ZNF304, ZNF32, ZNF320, ZNF322, ZNF343, ZNF396, ZNF415, ZNF416, ZNF417, ZNF418, ZNF468, ZNF473, ZNF48, ZNF525, ZNF530, ZNF547, ZNF550, ZNF552, ZNF57, ZNF581, ZNF587, ZNF587B, ZNF613, ZNF614, ZNF619, ZNF629, ZNF675, ZNF765, ZNF770, ZNF773, ZNF776, ZNF780A, ZNF814, ZNF816, ZNF816-ZNF321P, ZNF845, ZNF888, ZNG1E, ZNRF2, ZSCAN16, ZSCAN29, ZSCAN32, ZSCAN9, ZWILCH
Column: Table_5.xlsx-down_reg-Symbol

Paper: PMC12179083 (part 3 of 4)
